Paper: PMC5798184
Source: Rummagene, which extracts columns of genes from supplementary tables. Genes are given as human symbols even where the study used another organism, and not in the table's order.

Column: 13068_2018_1018_MOESM1_ESM.docx-3-Gene
Caption: instructions. Two independently replicated experiments of mixed-sugar fermentation and RNA-seq analysis were performed. Agilent 2**1**  Additional file 1: Table S1. Primers used in this study. Table S2. Comparison of Log2 fold changes of selected genes between RNA-seq and qPCR analyses. Table S3. Upstream and missense gene variants of HXT5. Table S4. Change fold of genes involved in gluconeogenesis in the two stages between S. cerevisiae YB-2625 and S. cerevisiae S288C. Table S5. Changed genes shown in the main text. Figure S1. Fermentation performance of S. cerevisiae YB-2625 and S. cerevisiae S288C during mixed-sugar fermentation and overview of the transcriptomic data. A), Growth ability of the two strains; B) and C), comparison of xylitol and ethanol production of the two strains; D), Number of different expression genes under the conditions of YBXG vs SCXG and YBX vs SCX. Figure S2. Transcriptional regulatory network between Mig2p and other transcription factors. Figure S3. Heat map of the genes regulated by TOG1 revealed in the comparative transcriptomic analysis data. Figure S4. Effect of xylitol treatment on transcription of key genes in S. cerevisiae YB-2625
Genes (7): TPI1, ENO2, MDH2, PCK1, SLC5A5, ENO1, PGK1
